Paper: PMC8674189
Source: Rummagene, which extracts columns of genes from supplementary tables. Genes are given as human symbols even where the study used another organism, and not in the table's order.

Column: Table3.docx-0-Gene_symbol
Caption: Click here for additional data file
Genes (22): ATM ATR ATRX BRCA1 BRCA2 CCNB2 CCND1 CD274 CDC25A CDK1 CDK2 CDK4 CDK6 CDKN1A CDKN1B CDKN3 CHEK1 CHEK2 ERCC1 JUN MYC TP53
